Paper: PMC2869356
Gene lists read by software from the paper's tables and supplementary files (Rummagene). Names were converted to human gene symbols, whatever the organism studied; row order is not kept.

Column: pone.0010624.s012.xls-Table_S4-Table_S4_Curated_set_of_mental_retardation_and_synaptic_plasticity_genes_and_their_C_elegans_orthologues
Caption: associated with mental retardation and synaptic plasticity (MRSP) that we curated from the literature (**Table S4**)  Curated set of mental retardation and synaptic plasticity genes and their C. elegans orthologues (204 genes).(0.04 MB XLS)  Click here for additional data file
Genes (137): ABCD3, ACAT1, ACSL4, AGTR2, ALDH18A1, ALDH3A2, ARAP1, ARHGEF6, ARL6, ARPC1B, ARPC4, ARPC5, ARX, ATM, ATP8B1, ATRX, BBS1, CAMK2G, CAT, CBS, CDC27, CDC42, CDKN1C, CHRNA4, CREBBP, CTH, CTSA, CYFIP1, CYP27A1, CYTH1, CYTH2, DHCR7, DHFR, DLD, DLG1, DLG4, DPYD, EMX2, EPHB2, ERCC6, EXT2, FARP1, FGD1, FGFR2, FH, FOXP2, FTSJ1, FUCA1, GALE, GCK, GDI1, GGT1, GIT1, GLI3, GLUD1, GNAS, GRIA1, GRIN3A, GRIN3B, GRIP1, GRM1, GRM2, GRM3, GRM4, GRM5, GSS, GUSB, HBA1, HBA2, HMGCL, HOMER1, HRAS, IL1RAPL1, ITGB2, ITPR1, ITSN2, KALRN, KCNQ2, KIF1B, MAP2K2, MAPK1, MAPT, MAT1A, MECP2, MSH2, MTHFR, MTR, MYO7A, NAGLU, NDUFV1, NGEF, NPC1, NPHP1, OAT, OCRL, OPHN1, OPN1LW, PAFAH1B1, PAK1, PAK3, PAX6, PC, PEX1, PGBD3, PLOD1, PPFIA1, PPT1, PRODH, PTEN, PTS, RAB8A, RAC1, RHOA, ROCK1, RPE65, RPS6KA3, SALL1, SGCA, SHANK3, SHH, SIX3, SLC26A4, SLC2A1, SLC3A1, SLC6A8, SMPD1, SOS1, SRGAP3, SYNGAP1, TAMALIN, TSHR, TSPAN7, TWIST1, TYR, UGT1A1, WASL, ZNF41
